Paper: PMC4669432
Gene lists read by software from the paper's tables and supplementary files (Rummagene). Names were converted to human gene symbols, whatever the organism studied; row order is not kept.

Column: main.nxml--Gene_ID
Caption: differential expression during differentiation. Next, we analyzed genes participating in the TNF signaling pathway (**Table 2**)  Differentially expressed genes in TNF and other inflammatory pathwaysTNFSF10TNFSF12TNFAIP8L3TNFRSF10BTNFRSF11BTNFRSF19TNFRSF25TNFRSF11ACASP4MAPK13IRF1CASP8MAPK1NFKB1NLRX1CASP6NFKBIBFADDTRAF4MAPK8NLRP2TRAF2CASP2HLA-DRB5HLA-DRB1HLA-EHLA-CHLA-AHLA-BHLA-DQB1
Genes (30): CASP2, CASP4, CASP6, CASP8, FADD, HLA-A, HLA-B, HLA-C, HLA-DQB1, HLA-DRB1, HLA-DRB5, HLA-E, IRF1, MAPK1, MAPK13, MAPK8, NFKB1, NFKBIB, NLRP2, NLRX1, TIPE3, TNFRSF10B, TNFRSF11A, TNFRSF11B, TNFRSF19, TNFRSF25, TNFSF10, TNFSF12, TRAF2, TRAF4

Column: mmc2.xlsx-Supplementary_Table_1-Gene_ID
Caption: Supplementary material
Genes (111): A2M, ACKR3, BIRC2, BIRC5, C1QTNF1, C1QTNF4, C1QTNF6, C2, C3, C4A, C4B, C5, C6, CASP2, CASP3, CASP4, CASP6, CASP7, CASP8, CASP8AP2, CCL14, CCL15, CCL2, CTSB, CXCL1, CXCL16, CXCL17, CXCL2, CXCL3, CXCR4, F2, FADD, FGA, FGB, FTL, HAMP, HLA-A, HLA-B, HLA-C, HLA-DQB1, HLA-DRB1, HLA-DRB5, HLA-E, HLA-G, HP, IFNGR1, IFNGR2, IL10RB, IL11RA, IL13RA1, IL17D, IL17RA, IL17RB, IL17RC, IL17RD, IL18, IL18R1, IL1R1, IL1RAP, IL23A, IL2RG, IL32, IL6R, IL6ST, ILF2, ILF3, IRF1, LTA4H, MAP3K7, MAPK1, MAPK13, MAPK3, MAPK8, MIF, MYD88, NAMPT, NFKB1, NFKBIB, NLRP2, NLRX1, ORM1, ORM2, OSMR, PLG, RIPK2, SAA1, SERPINA1, SERPINA3, SIRT1, SIRT2, SIRT3, SIRT4, SIRT5, SIRT6, SIRT7, SUGT1, TIPE3, TNFRSF10B, TNFRSF10C, TNFRSF11A, TNFRSF11B, TNFRSF19, TNFRSF1A, TNFRSF1B, TNFRSF25, TNFSF10, TNFSF11, TNFSF12, TRAF2, TRAF4, TXNIP
